Paper: PMC10034049
Source: Rummagene, which extracts columns of genes from supplementary tables. Genes are given as human symbols even where the study used another organism, and not in the table's order.

Column: Table_1.xlsx-Table_S1-Unnamed_3
Caption: 3’UTRs, were found to be prognostic for patient outcomes of multiple cancer types ( **Table S1**)  Click here for additional data file
Genes (17): ATP1B2, ATP6V0A1, COPA, DBNL, FAM120B, GALM, HLA-B, IFI6, KANK2, MARCHF9, NONO, PFKP, RAB36, RIOK3, SLC43A2, SOD2, TMEM248

Column: Table_1.xlsx-Table_S2-Unnamed_4
Caption: 3’UTRs, were found to be prognostic for patient outcomes of multiple cancer types ( **Table S1**)  Click here for additional data file
Genes (224): ACP3, ACVRL1, ADAMTS4, ALDH1B1, ANKDD1A, ANXA9, APEX2, ARID2, ARPIN, ASRGL1, ATAD3B, ATL3, ATP1B2, ATP6V0A1, ATP6V0D2, ATP8B2, ATP9A, ATXN2, ATXN3, BROX, BTNL9, BUD23, C12orf43, C7, CAVIN1, CCDC170, CCDC69, CCDC80, CD24, CDCP1, CDH1, CEACAM5, CERK, CERS5, CLNS1A, CLSPN, CMBL, CNDP2, COLEC12, CREBBP, CRK, CRYBG1, CSTPP1, CXCL16, CYBC1, CYP20A1, CYP4V2, DBNL, DEGS1, DHX33, DLGAP1, ECHDC2, EEIG2, EIF3I, ELAPOR1, EPB41L5, EPHB3, ERBB3, ERCC4, EXOG, F2RL2, FAM20B, FCGR2C, FGL2, FLVCR1, FRMD5, GABRP, GALM, GALNT6, GBP6, GFAP, GJC1, GLG1, GLTP, GNG4, GNL3L, GNS, GPR155, GPR161, GPRIN2, H2AZ2, HLA-B, HLA-E, HOGA1, HSH2D, HTR2A, ICAM1, IDS, IFI44L, IFI6, IGF1, IGSF6, IKZF3, IL2RA, IL3RA, IL6R, INPP5B, IQCK, IRF4, ITGAX, JAM2, KBTBD6, KDSR, KLHDC2, KLHL24, LAIR1, LCOR, LLGL1, LLGL2, LNPK, LPGAT1, LPP, LRMDA, LRPPRC, LRRC25, LYZ, MAPK1IP1L, MAVS, MCAM, MED28, MEF2D, MLLT6, MSRB3, MUC3A, MYC, MYH11, NACAD, NAIP, NFATC2IP, NWD1, OLFML2A, OSBPL2, PCLAF, PDK1, PEX26, PHAX, PIGR, PLA2G12A, PLIN5, PLXDC2, PNMA2, PNPO, POGLUT3, POLDIP3, POLR2J2, POU2AF1, PPP1R3B, PPP1R9A, PRKAR2A, PRR11, PSMA8, PTGIS, RAB22A, RAB36, RAB3B, RAD51B, RASA4, RASSF2, RFC2, RIF1, RIPOR2, RNF220, RPL13, RSBN1L, RSL1D1, SAMD5, SCARB2, SCD5, SEMA5A, SERHL2, SERINC1, SKA1, SLC16A7, SLC26A2, SLC30A5, SLC30A7, SLC35E3, SLC43A2, SLC44A4, SLC6A14, SOD2, SPI1, SPNS3, SPRYD7, SPTLC2, SRSF8, SYTL4, TAF8, TAPBP, TCF7, TMC6, TMCO4, TMED4, TMEM101, TMEM192, TMEM245, TMEM41A, TMSB10, TNFSF10, TP53, TPM4, TRIM5, TSNAXIP1, TTF2, TYMP, UBAC2, UBE2G2, UBXN2A, USP28, VPS13C, VPS4A, VWA8, WDR86, XDH, YES1, ZBTB45, ZC3HAV1, ZKSCAN1, ZNF121, ZNF37A, ZNF397, ZNF793, ZNF844, ZNHIT6
